Paper: PMC7658917
Source: Rummagene, which extracts columns of genes from supplementary tables. Genes are given as human symbols even where the study used another organism, and not in the table's order.

Column: Table3_v1.xls-rt-Supplementary_Table_3_The_genetic_characteristics_of_the_Local-LUAD_cohort_related_to_Figure_3c; Table3_v1.xls-rt-Unnamed_64
Caption: Click here for additional data file
Genes (19): TP53, FMN2, MUC16, EGFR, FAM135B, RYR1, OBSCN, PRUNE2, PCNT, PLEC, FLG, ZNF469, SYNE1, BOD1L1, KRTAP5-8, TTN, GREB1, KMT2C, CACNA1C

Column: Table3_v1.xls-rt-Unnamed_56
Caption: Click here for additional data file
Genes (18): TP53, OBSCN, CACNA1C, RYR1, SYNE1, ZNF469, PLEC, KRTAP5-8, EGFR, FLG, TTN, GREB1, FAM135B, KMT2C, FMN2, PCNT, BOD1L1, PRUNE2
